Paper: PMC8633614
Source: Rummagene, which extracts columns of genes from supplementary tables. Genes are given as human symbols even where the study used another organism, and not in the table's order.

Column: dvab011.nxml--Gene_symbol
Caption: adhesion, the cell cycle, RNA transport, and apoptosis were among the top-ranked pathways. Moreover, **Table 2**  Common target genes of the analyzed miRNAs miR-24, miR-155, miR-21, and miR-146a. Gene pathway analysis revealed that at least three out of four miRNAs regulated the above-mentioned human genes and were identified by miRNetNFAT5APAF1BRCA1E2F2EGFRICAM1MYCNFKB1OLR1SP1TGFB1VHLRNF11PLEKHA2DCAF10CCND1CDC73ZNF260
Genes (18): APAF1 BRCA1 CCND1 CDC73 DCAF10 E2F2 EGFR ICAM1 MYC NFAT5 NFKB1 OLR1 PLEKHA2 RNF11 SP1 TGFB1 VHL ZNF260
